Gene lists read by software from the paper's tables and supplementary files (Rummagene). Names were converted to human gene symbols, whatever the organism studied; row order is not kept.

Genes (11): CETP, STAT6, C4A, PIK3CG, SDR16C5, PPM1K, IL13RA1, MCM5, YAF2, ASPDH, IGF1
Column: ijms-16-13959-s001.pdf-12-Unnamed_1
Caption: Click here for additional data file

Genes (8): MT-CO3, IGF1, MT-ATP6, MT-CO2, PIK3CG, AKT2, MT-CO1, IL7R
Column: ijms-16-13959.pdf-25-p-Value

Paper: PMC4490533
